Paper: PMC4842996
Gene lists read by software from the paper's tables and supplementary files (Rummagene). Names were converted to human gene symbols, whatever the organism studied; row order is not kept.

Column: srep25051-s1.docx-0-Antibody
Caption: Supplementary Information
Genes (13): CD19, CD38, CD4, CD44, CXCR5, ICOS, IL10, IL2, IL4, PTPRC, SLAMF1, SLAMF6, TNFRSF4
